Paper: PMC11324986
Source: Rummagene, which extracts columns of genes from supplementary tables. Genes are given as human symbols even where the study used another organism, and not in the table's order.

Column: mmc1.docx-1-genes
Genes (8): AKT1, EGFR, KDR, MET, MTOR, PIK3CA, PIK3CD, PIK3CG
